Paper: PMC12005922
Source: Rummagene, which extracts columns of genes from supplementary tables. Genes are given as human symbols even where the study used another organism, and not in the table's order.

Column: main.nxml-Table_1-Gene
Genes (24): ALKBH5, CBLL1, ELAVL1, FMR1, FTO, HNRNPA2B1, HNRNPC, IGF2BP1, IGF2BP2, IGF2BP3, LRPPRC, METTL14, METTL16, METTL3, RBM15, RBM15B, RBMX, WTAP, YTHDC1, YTHDC2, YTHDF1, YTHDF2, YTHDF3, ZC3H13
